Gene lists read by software from the paper's tables and supplementary files (Rummagene). Names were converted to human gene symbols, whatever the organism studied; row order is not kept.

Genes (9): IL1B, IL6, LARP1, MLXIPL, MYC, PPARA, RICTOR, TNF, YAP1
Column: fcimb-12-908204.nxml--Human_Kidneys
Caption: IL1A, IL1, OSM (Oncostatin M), TRL3, TRL4, and IL-6 were activated (Figure 1C and **Table 6**)  Predicted upstream regulators based on Z-score values in FFPE tissue samples from patients with meningococcal septic shock and in organs from porcinis infused with exponentially increasing numbers of N. meningitidis (reference strain H44/76) vs. controlsUpstream RegulatorsIL1BTNFIFNGNFkB (complex)IL1AIL1OSMTLR3TLR4IL6RELAP38 MAPKF2CSF2TLR9Interferon alphaAGTMYD88EGFIL2PDGF BBAPPTLR7IKBKBCD3CD40LGSTAT1JnkIL33TICAM1LDLIgeIL17AIFNA2NFKB1

Genes (9): ACOX1, APP, IFNG, IL1B, IL6, NR1I2, PPARA, RXRA, TNF
Column: fcimb-12-908204.nxml--Human_Liver

Genes (9): ATF4, CAB39L, CREB1, IL1B, IL6, NR3C1, SBDS, TFAP2D, TNF
Column: fcimb-12-908204.nxml--Human_Spleen

Genes (26): AGT, APP, CD40LG, CSF2, EGF, F2, IFNA2, IFNG, IKBKB, IL17A, IL1A, IL1B, IL2, IL33, IL6, MYD88, NFKB1, OSM, RELA, STAT1, TICAM1, TLR3, TLR4, TLR7, TLR9, TNF
Column: fcimb-12-908204.nxml--Unnamed_0

Paper: PMC9413276
